Source: Rummagene, which extracts columns of genes from supplementary tables. Genes are given as human symbols even where the study used another organism, and not in the table's order.

Genes (8): ANXA6 C9 CLU CP HP SAA2 SAA4 TTR
Column: GHFBB-S14.nxml--Gene_name
Caption: HSP27 as hub proteins of HCC are highlighted in figure 1 and tabulated in **table 3**  A number of genes with significant centrality value derived from figure 1, a for cirrhosis liver and b is related to HCC, based on two fundamental centrality properties analysis (Degree and Betweeness centralityP02647CLUTTRAPOEUniprotcodeHSP27CASP8ZNF648CKAP5APOA1A2MTFRCVWF

Genes (8): CDKL1 CKAP5 FGB FOSL2 MRC1 PIGR PRTN3 VCAM1
Column: GHFBB-S14.nxml--Gene_name_1

Genes (10): A2M APOA1 APOE CASP8 CKAP5 CLU TFRC TTR VWF ZNF648
Column: GHFBB-S14.nxml--Unnamed_1

Paper: PMC5310795
